Paper: PMC4845325
Gene lists read by software from the paper's tables and supplementary files (Rummagene). Names were converted to human gene symbols, whatever the organism studied; row order is not kept.

Column: 13024_2016_95_MOESM1_ESM.xlsx-Antibody_Information-HUPO_Gene_Symbol; 13024_2016_95_MOESM1_ESM.xlsx-Plasma_Level_and_MMSE_Analysis-HUPO_Gene_Symbol; 13024_2016_95_MOESM1_ESM.xlsx-Co-expression_Analysis-Data_Sequence
Genes (560): A2M, ACE, ACVR1, ACVR1B, ACVR2A, ADAM17, ADIPOQ, AFP, AGRP, AGT, ALCAM, AMH, ANG, ANGPT1, ANGPT2, ANGPT4, ANGPTL1, ANGPTL2, ANGPTL3, ANGPTL4, ANGPTL7, APOB, APOE, APP, AREG, ARTN, AXL, B2M, BDNF, BGLAP, BMP10, BMP15, BMP2, BMP3, BMP4, BMP5, BMP6, BMP7, BMP8B, BMPER, BMPR1A, BMPR1B, BMPR2, BPIFA1, BTC, C1QA, C1S, C2, C3, C4A, C5, C6, C7, C8A, C9, CARTPT, CCL1, CCL11, CCL13, CCL14, CCL15, CCL16, CCL17, CCL18, CCL19, CCL2, CCL20, CCL21, CCL22, CCL23, CCL24, CCL25, CCL26, CCL27, CCL28, CCL3, CCL3L1, CCL4, CCL5, CCL7, CCL8, CCN1, CCN2, CCN4, CCN5, CCN6, CD14, CD163, CD22, CD27, CD36, CD40, CD40LG, CD46, CD55, CD59, CD80, CDH5, CER1, CFB, CFC1, CFD, CFH, CFI, CFP, CGA, CHRD, CHRDL1, CHRDL2, CLEC11A, CLU, CMKLR1, CNTF, CNTFR, CNTN1, COL18A1, CR1, CR2, CRIM1, CRIPTO, CRP, CSF1, CSF1R, CSF2, CSF2RA, CSF3, CSF3R, CST3, CTF1, CTLA4, CTNNB1, CX3CL1, CXCL1, CXCL10, CXCL11, CXCL12, CXCL13, CXCL14, CXCL16, CXCL2, CXCL5, CXCL6, CXCL8, CXCL9, DCN, DEFA1, DEFB1, DEFB103A, DEFB4B, DKK1, DKK3, DKK4, DKKL1, DLK1, DLL1, EDA2R, EDAR, EDN1, EGF, EGFR, ENG, EPO, ERBB2, ERBB3, ERBB4, EREG, ESM1, F13A1, F5, FAM3B, FAS, FASLG, FBLN5, FGA, FGF1, FGF10, FGF11, FGF12, FGF13, FGF16, FGF17, FGF18, FGF19, FGF2, FGF20, FGF21, FGF23, FGF3, FGF4, FGF5, FGF6, FGF7, FGF8, FGF9, FGFBP1, FGFR3, FGFR4, FGFRL1, FGL1, FLT3LG, FLT4, FRZB, FST, FSTL1, FSTL3, FTL, FURIN, FUT4, GALP, GC, GCG, GDF1, GDF10, GDF11, GDF15, GDF2, GDF3, GDF5, GDF6, GDF9, GDNF, GFRA1, GFRA2, GFRA3, GFRA4, GH1, GHR, GHRL, GP1BA, GPC3, GPC5, GPNMB, GPX3, GREM1, GRN, HBEGF, HGF, HP, HPX, IAPP, ICAM1, ICAM2, ICAM3, ICAM5, IDE, IFNAR1, IFNAR2, IFNB1, IFNG, IFNGR1, IFNL1, IFNL2, IGF1, IGF1R, IGF2, IGF2R, IGFBP1, IGFBP2, IGFBP3, IGFBP4, IGFBP6, IGFBP7, IL10, IL10RA, IL10RB, IL11, IL12A, IL12B, IL12RB1, IL12RB2, IL13, IL13RA1, IL13RA2, IL15, IL15RA, IL16, IL17A, IL17B, IL17C, IL17D, IL17F, IL17RA, IL17RB, IL17RC, IL17RD, IL18BP, IL18R1, IL18RAP, IL19, IL1A, IL1B, IL1R1, IL1R2, IL1RAP, IL1RAPL1, IL1RAPL2, IL1RN, IL2, IL20, IL20RA, IL20RB, IL21, IL22, IL22RA1, IL22RA2, IL23A, IL23R, IL24, IL25, IL26, IL27, IL27RA, IL2RA, IL2RB, IL2RG, IL3, IL31, IL31RA, IL32, IL33R, IL36A, IL36B, IL36G, IL36R, IL36RN, IL37, IL38, IL3RA, IL4, IL4R, IL5, IL5RA, IL6, IL6R, IL6ST, IL7, IL7R, IL9, INHBA, INHBB, INHBC, INS, INSL3, INSR, INSRR, ITGAL, ITGAM, ITGB2, JAG1, KDR, KIT, KITLG, KNG1, KREMEN1, KREMEN2, LBP, LCN1, LECT2, LEFTY2, LEP, LEPR, LGALS1, LGALS3, LHB, LIF, LIFR, LOX, LRP1, LRP6, LTA, LTB, LTBP1, LTBR, MASP1, MASP2, MBL2, MDK, MET, MFGE8, MFRP, MIA, MIF, MME, MMP1, MMP10, MMP11, MMP12, MMP13, MMP14, MMP15, MMP16, MMP19, MMP2, MMP20, MMP24, MMP28, MMP3, MMP7, MMP8, MMP9, MST1, MSTN, MUSK, NBL1, NCAM1, NGF, NGFR, NLGN2, NLGN3, NLGN4X, NODAL, NOG, NPY, NRG1, NRG2, NRG3, NRN1, NRP2, NRTN, NRXN3, NTF3, NTF4, NTN1, NTN4, OSM, OSTN, OTOR, PDGFA, PDGFB, PDGFC, PDGFD, PDGFRA, PDGFRB, PECAM1, PF4, PGF, PHB1, PLAU, PLAUR, PLG, PLIN2, POMC, PPBP, PRL, PRNP, PROK1, PSPN, PTGDR2, PTHLH, PTN, PTX3, PYY, RBP4, RELN, RELT, RETN, RETNLB, ROBO4, SAA1, SDC3, SELE, SELL, SELP, SEMA3A, SERPINA1, SERPINA12, SERPINF1, SERPING1, SFRP1, SFRP4, SHBG, SHH, SIGIRR, SIGLEC5, SIGLEC9, SLC2A1, SLC2A14, SLC2A2, SLC2A5, SLPI, SORL1, SOST, SPARC, SPN, SPP1, SST, TEK, TF, TFF2, TFF3, TFPI, TGFA, TGFB1, TGFB2, TGFB3, TGFBR1, TGFBR2, TGFBR3, THBS1, THBS2, THBS4, THPO, TIE1, TIMP1, TIMP2, TIMP3, TIMP4, TMEFF1, TMEFF2, TMPO, TMPRSS5, TNF, TNFAIP6, TNFRSF10A, TNFRSF10B, TNFRSF10C, TNFRSF10D, TNFRSF11A, TNFRSF11B, TNFRSF13B, TNFRSF13C, TNFRSF14, TNFRSF17, TNFRSF18, TNFRSF19, TNFRSF1A, TNFRSF21, TNFRSF25, TNFRSF6B, TNFRSF8, TNFRSF9, TNFSF10, TNFSF11, TNFSF12, TNFSF13, TNFSF13B, TNFSF14, TNFSF15, TNFSF18, TNFSF4, TNFSF8, TNFSF9, TREM1, TSC1, TSHB, TSLP, TYMP, TYRO3, VASN, VCAM1, VEGFA, VEGFB, VEGFC, VEGFD, VTN, VWF, WFIKKN1, WIF1, WNT3A, XCL1

Column: 13024_2016_95_MOESM1_ESM.xlsx-Antibody_Information-Ensembl_GeneID
Genes (531): A2M, ACE, ACKR2, ACVR1, ACVR1B, ACVR2A, ADAM17, ADIPOQ, AFP, AGRP, AGT, ALCAM, AMH, ANG, ANGPT1, ANGPT2, ANGPT4, ANGPTL1, ANGPTL2, ANGPTL3, ANGPTL4, ANGPTL7, APOB, APOE, APP, AREG, ARTN, AXL, B2M, BDNF, BMP10, BMP15, BMP2, BMP3, BMP4, BMP5, BMP6, BMP7, BMP8B, BMPER, BMPR1A, BMPR1B, BMPR2, BPIFA1, BTC, C1QA, C1S, C3, C4A, C5, C6, C7, C8A, C9, CARTPT, CCL1, CCL11, CCL13, CCL17, CCL19, CCL2, CCL20, CCL21, CCL22, CCL24, CCL25, CCL26, CCL27, CCL28, CCL7, CCL8, CCN1, CCN2, CCN3, CCN4, CCN5, CCN6, CD14, CD163, CD22, CD27, CD36, CD40, CD40LG, CD46, CD55, CD59, CD80, CDH5, CER1, CFB, CFC1, CFD, CFH, CFI, CFP, CGA, CHRD, CHRDL1, CHRDL2, CLEC11A, CLU, CMKLR1, CNTFR, COL18A1, CR1, CR2, CRIM1, CRP, CSF1, CSF1R, CSF2, CSF2RA, CSF3, CSF3R, CST3, CTF1, CTLA4, CTNNB1, CX3CL1, CXCL1, CXCL10, CXCL11, CXCL12, CXCL13, CXCL14, CXCL16, CXCL2, CXCL5, CXCL6, CXCL8, CXCL9, DCN, DEFA1, DEFB1, DEFB103B, DEFB4A, DKK1, DKK3, DKK4, DKKL1, DLK1, DLL1, EDA2R, EDAR, EDN1, EGF, EGFR, ENG, EPO, ERBB2, ERBB3, ERBB4, EREG, ESM1, F13A1, F3, F5, FAM3B, FAS, FASLG, FBLN5, FGA, FGF1, FGF10, FGF11, FGF12, FGF13, FGF16, FGF17, FGF18, FGF19, FGF2, FGF20, FGF21, FGF23, FGF3, FGF4, FGF5, FGF6, FGF7, FGF8, FGF9, FGFBP1, FGFR3, FGFR4, FGFRL1, FGL1, FLT3LG, FLT4, FRZB, FST, FSTL1, FSTL3, FTL, FURIN, FUT4, GALP, GC, GCG, GDF1, GDF11, GDF15, GDF3, GDF5, GDF6, GDF9, GDNF, GFRA1, GFRA2, GFRA3, GFRA4, GHR, GHRL, GP1BA, GPC3, GPC5, GPNMB, GPX3, GREM1, GRN, HBEGF, HGF, HPX, IAPP, ICAM1, ICAM2, ICAM3, ICAM5, IDE, IFNAR1, IFNAR2, IFNB1, IFNG, IFNGR1, IFNL1, IFNL2, IGF1, IGF1R, IGF2, IGF2R, IGFBP1, IGFBP2, IGFBP3, IGFBP4, IGFBP6, IGFBP7, IL10, IL10RA, IL11, IL12A, IL12B, IL12RB1, IL12RB2, IL13, IL13RA1, IL13RA2, IL15, IL15RA, IL16, IL17A, IL17B, IL17C, IL17D, IL17F, IL17RA, IL17RB, IL17RC, IL17RD, IL18BP, IL18R1, IL18RAP, IL19, IL1A, IL1B, IL1R1, IL1R2, IL1RAP, IL1RAPL1, IL1RAPL2, IL1RN, IL2, IL20, IL20RA, IL20RB, IL21, IL22, IL22RA1, IL22RA2, IL23A, IL23R, IL24, IL25, IL26, IL27, IL27RA, IL2RA, IL2RB, IL2RG, IL3, IL31, IL31RA, IL32, IL33R, IL36A, IL36B, IL36G, IL36R, IL36RN, IL37, IL38, IL3RA, IL4, IL4R, IL5, IL5RA, IL6, IL6R, IL6ST, IL7, IL7R, IL9, INHBA, INHBB, INHBC, INS-IGF2, INSR, INSRR, ITGAL, ITGAM, ITGB2, JAG1, KDR, KIT, KITLG, KNG1, KREMEN1, KREMEN2, LBP, LCN1, LECT2, LEFTY2, LEP, LEPR, LGALS1, LGALS3, LHB, LIF, LIFR, LOX, LRP1, LRP6, LTA, LTBP1, LTBR, MASP1, MASP2, MBL2, MDK, MET, MFGE8, MME, MMP1, MMP10, MMP11, MMP13, MMP14, MMP15, MMP16, MMP19, MMP2, MMP20, MMP24, MMP3, MMP7, MMP8, MMP9, MSANTD3, MST1, MSTN, MUSK, NCAM1, NGF, NGFR, NLGN2, NLGN3, NLGN4X, NODAL, NOG, NPY, NRG1, NRG2, NRG3, NRN1, NRP2, NRTN, NRXN3, NTF3, NTN1, NTN4, OSM, OSTN, OTOR, PDGFA, PDGFB, PDGFC, PDGFD, PDGFRA, PDGFRB, PF4, PGF, PHB1, PLAU, PLAUR, PLG, PLIN2, PMF1, POMC, PPBP, PRL, PRNP, PROK1, PSPN, PTGDR2, PTHLH, PTN, PTX3, PYY, RBP4, RELN, RELT, RETN, RETNLB, ROBO4, SAA1, SDC3, SELE, SELL, SELP, SEMA3A, SERPINA1, SERPINA12, SERPINF1, SERPING1, SFRP1, SFRP4, SHBG, SHH, SIGIRR, SIGLEC9, SLC2A1, SLC2A14, SLC2A2, SLC2A5, SLPI, SORL1, SOST, SPARC, SPN, SPP1, SST, TEK, TF, TFF2, TFF3, TFPI, TGFA, TGFB1, TGFB2, TGFB3, TGFBR1, TGFBR2, TGFBR3, THBS1, THBS2, THBS4, THPO, TIE1, TIMP1, TIMP2, TIMP3, TIMP4, TMEFF2, TMPO, TMPRSS5, TNFAIP6, TNFRSF10A, TNFRSF10B, TNFRSF10C, TNFRSF10D, TNFRSF11A, TNFRSF11B, TNFRSF13C, TNFRSF14, TNFRSF17, TNFRSF18, TNFRSF19, TNFRSF1A, TNFRSF21, TNFRSF25, TNFRSF8, TNFRSF9, TNFSF10, TNFSF11, TNFSF13, TNFSF13B, TNFSF14, TNFSF15, TNFSF18, TNFSF4, TNFSF8, TNFSF9, TREM1, TSC1, TSHB, TSLP, TYMP, TYRO3, VASN, VCAM1, VEGFA, VEGFB, VEGFC, VEGFD, VTN, VWF, WFIKKN1, WIF1, WNT3A, XCL1, ZFP91

Column: 13024_2016_95_MOESM1_ESM.xlsx-Fig_5_TGFb_BMP_GDF-Symbol
Genes (113): ACVR1, ACVR1B, ACVR1C, ACVR2A, ACVR2B, ACVRL1, AHSG, AMH, AMHR2, BAMBI, BMP1, BMP10, BMP15, BMP2, BMP3, BMP4, BMP5, BMP6, BMP7, BMP8A, BMP8B, BMPER, BMPR1A, BMPR1B, BMPR2, CCN2, CER1, CFC1, CHRD, CHRDL1, CHRDL2, CRIM1, CRIPTO, DCN, DYNLT4, EIF2A, ENG, FKBP1A, FMOD, FST, FSTL1, FSTL3, GATA4, GDF1, GDF10, GDF11, GDF15, GDF2, GDF3, GDF5, GDF6, GDF7, GDF9, GPC1, GREM1, GREM2, HIPK2, HJV, IGSF1, INHA, INHBA, INHBB, INHBC, INHBE, JUNB, LEFTY1, LEFTY2, LRRC32, MSTN, NBL1, NKX2-5, NLK, NODAL, NOG, OCLN, PARD6A, PML, PPP1CA, PPP1R15A, RGMA, RGMB, RNF111, SAR1A, SMAD1, SMAD2, SMAD3, SMAD4, SMAD6, SMAD7, SMAD9, SMURF1, SMURF2, SOSTDC1, SPTBN1, STRAP, TAB1, TGFB1, TGFB2, TGFB3, TGFBR1, TGFBR2, TGFBR3, TGFBRAP1, TLL1, TLL2, TWSG1, WFIKKN1, WFIKKN2, WWP1, XIAP, YAP1, ZFYVE16, ZFYVE9
